Paper: PMC3680531
Source: Rummagene, which extracts columns of genes from supplementary tables. Genes are given as human symbols even where the study used another organism, and not in the table's order.

Column: cc-12-1510.nxml--Probe
Caption: probes, we were able to identify 2,001 genes (~10%) significantly modulated by Cav-1 overexpression (**Tables 1**)  Table 1: Differential gene expression of Cav-1 overexpressing U-87MG cellsCCDC3COL3A1MTUS1NUP210COL4A1APOELRRC17PRLSULF1UBE2QL1FAT3CSAG1SOX4CTNNA2GPM6BCSAG1|CSAG2|CSAG3COL1A2RCAN2MAFCGNL1ARHGAP28MGAT4AWISP2SULF2CBLN2CELF2QPRTCALCAALX4EPHA3CD33TNFRSF9KITFOXO1F2RL2ZNF229CCDC69MEX3ACKBTHY1ABLIM1PCDH7SLC9A3R1BIRC7MEF2CPIK3R3CD24CALCBUGT2B4SGCDDLX4TP53BCL2L11MDKCOL14A1DPP4FRMPD4SORL1RCOR2LCP1EPHB2LOC100509788…ID1IL13RA2NAV2TOX2HLA-DRB1…FSTKRT15CRYMAFF3NAMPTCOL4A6HS3ST2DNERC3orf14TXNIPIL8GALNT12FAM133AACPPPTX3DCCFARP1BDKRB1TFPI2IL1RNFOXF1DDIT4LCOL13A1VAT1LPLAUBEX1MGC87042TFAP2CSTC1SBSNMMP3IL1BMMP1
Genes (96): ABLIM1 ACP3 AFF3 ALX4 APOE ARHGAP28 BCL2L11 BDKRB1 BEX1 BIRC7 CALCA CALCB CBLN2 CCDC3 CCDC69 CCN5 CD24 CD33 CELF2 CEP15 CGNL1 CKB COL13A1 COL14A1 COL1A2 COL3A1 COL4A1 COL4A6 CRYM CSAG1 CTNNA2 CXCL8 DCC DDIT4L DLX4 DNER DPP4 EPHA3 EPHB2 F2RL2 FAM133A FARP1 FAT3 FOXF1 FOXO1 FRMPD4 FST GALNT12 GPM6B HS3ST2 ID1 IL13RA2 IL1B IL1RN KIT KRT15 LCP1 LRRC17 MAF MDK MEF2C MEX3A MGAT4A MMP1 MMP3 MTUS1 NAMPT NAV2 NHERF1 NUP210 PCDH7 PIK3R3 PLAU PRL PTX3 QPRT RCAN2 RCOR2 SBSN SGCD SORL1 SOX4 STC1 SULF1 SULF2 TFAP2C TFPI2 THY1 TNFRSF9 TOX2 TP53 TXNIP UBE2QL1 UGT2B4 VAT1L ZNF229

Column: cc-12-1510-s01.pdf-2-RALGPS2
Caption: up- and downregulated genes in Cav-1 overexpressing U-87MG cells. For a complete list see **Table S2**
Genes (46): ACOX2 AOX1 ATL3 BACE2 CDK1 CENPI CPEB2 EEF1A2 FOSL1 G0S2 GALNT9 GINS4 GPRC5A HMGA1 IL1A IL36RN ISL1 JUN KCTD12 LAMA1 LSAMP LTBP1 MAP3K20 MAPKAP1 MAST4 MTSS1 MYO1D NPC1 PALM2AKAP2 PLAUR RRM2 RUNDC3B SLC43A3 SPA17 SPATS2L SPP1 SPRY2 SVIP TFPI TIAM1 TIMP1 TMEM98 TMTC1 TUBB6 VEPH1 VSNL1

Column: cc-12-1510-s01.pdf-3-DKK3
Caption: up- and downregulated genes in Cav-1 overexpressing U-87MG cells. For a complete list see **Table S2**
Genes (44): ADAMTS6 AMPH ANLN CAMK2N1 CD44 CLEC2B CNIH3 CTPS1 DUSP1 FAH FJX1 FXYD5 FZD8 GNG11 GPR39 HAS1 HBEGF HJURP IER3 KPNA2 MLPH MPC2 NECTIN3 OSGIN1 PCDHB16 PRKAR2B PRKCE PUDP RNASEH2A SERPIND1 SHISAL1 SLC16A2 SLC6A15 SMTN SPTLC3 SQOR SRGAP1 SVIL TEDC1 TSR3 UBASH3B VDR VWA5A ZIC2

Column: cc-12-1510-s01.pdf-5-ARPC5
Caption: up- and downregulated genes in Cav-1 overexpressing U-87MG cells. For a complete list see **Table S2**
Genes (45): ABCA1 ADORA2B ARHGAP22 BMPER BRMS1 C1orf159 C1orf94 CDCA2 CHN1 CKS1B CPOX DDX10 EMG1 ETHE1 FADD FANCG GFPT2 HEXB HLA-DPA1 HPCAL1 JCAD LAT2 MGLL NDC80 NSMCE4A NUMB PCDHGC3 PCGF5 PCLO PHLDA2 PLEKHB2 POC1A PRKCA PSMC3IP PYCR3 RAB27B RIN1 RNF157 RNF182 SERPINB8 SOX9 SPATA13 SPATA33 TMEM9 XRN2

Column: cc-12-1510-s01.pdf-6-CTNNAL1
Caption: up- and downregulated genes in Cav-1 overexpressing U-87MG cells. For a complete list see **Table S2**
Genes (43): ABCG2 AMMECR1 ANKHD1 ASB1 AURKB CD109 CENPU CENPW CFAP300 CKAP2L DLC1 DTYMK DYRK3 E2F2 EPG5 EZR GINS2 HEY1 HIPK2 HNRNPAB IFT27 KLHL5 LRP11 LRRC23 MOXD1 NASP NCEH1 ODC1 OR1I1 PKIB PTPRG PTPRS REX1BD RHNO1 RUSC2 SEPTIN10 SLC20A1 TEX30 TIPIN TMEM14A TMEM38B ZNF175 ZWINT

Column: cc-12-1510-s01.pdf-7-USP31
Caption: up- and downregulated genes in Cav-1 overexpressing U-87MG cells. For a complete list see **Table S2**
Genes (46): ARSJ ASPM AURKA BORA C11orf24 CARHSP1 CASP1 CCNA2 CD164 CEP89 CLN6 DDX39A DHX9 DUSP3 E2F7 FKBP1A FOXL1 FUT8 GABPB1 GLRX2 GRB14 KCTD4 LILRB3 LIMK1 LOC728392 LRRC49 MAP1LC3B2 MCM5 MTCH1 NCAPD2 NEDD4 NPDC1 OPN1SW PAK1 PRC1 PSMC3 PSME2 RAB3IP REL SMIM3 SYPL1 TAGLN3 TEAD4 TGM2 TTC4 VEGFA

Column: cc-12-1510-s01.pdf-8-ORC6
Caption: up- and downregulated genes in Cav-1 overexpressing U-87MG cells. For a complete list see **Table S2**
Genes (43): ABL2 ACOT7 ADAM23 ALCAM BLVRB BPIFA3 CCT7 CDC25C CENPO CETN2 CYB5A DCTN3 DNTTIP1 DPF1 ECI2 ECT2 FBXL7 GCNT3 GLRX GRAMD1C GSK3B HPS1 IFI44 KIF13A LIMCH1 MAP1S MGST1 MKI67 MPZL1 MRPS27 NCAM1 NIPAL3 NPAS2 PLSCR1 PSMB9 RETSAT RGS17 RNF181 SAMD9 SHCBP1 SLC1A1 UBD VSTM4

Column: cc-12-1510-s01.pdf-9-FAM45A_FAM45B
Caption: up- and downregulated genes in Cav-1 overexpressing U-87MG cells. For a complete list see **Table S2**
Genes (41): ABCD3 ADK BIRC2 C16orf46 CCL26 CDC20 CEP55 CHCHD3 CSF1 DERA DTL EHD1 EVI2B FGF2 GOPC GREM1 HAT1 HAUS2 HS3ST3A1 HSCB INPP4B KNSTRN LRR1 LRRC45 LRRC75A LSM6 LTO1 MRPL11 MRPS11 NDC1 NEURL3 RASSF1 RCN3 RPL14 RPL39L SACK1D SOAT1 SPAG5 SQSTM1 UCK2 VCAN

Column: cc-12-1510-s01.pdf-10-DPYD
Caption: up- and downregulated genes in Cav-1 overexpressing U-87MG cells. For a complete list see **Table S2**
Genes (44): ADGRF4 AEN AGTRAP ATF1 BIRC5 BRCA1 CD9 CDKN2D CENPE CENPM CKS2 CXCL1 EEF1D EPN2 GPD2 HSP90AA1 HSPA8 LACTB LDHA LHFPL2 LHX6 MCFD2 MSANTD3 MYADM NDUFS8 NKX3-1 NPC2 NPHP1 PBK PHB2 POP7 PPIF PSMB8 RHEB SEC61G TBC1D2 TGFBR2 THOP1 TMEM106C TMEM234 TMEM44 TRIOBP VBP1 VIM

Column: cc-12-1510-s01.pdf-11-SOD3
Caption: up- and downregulated genes in Cav-1 overexpressing U-87MG cells. For a complete list see **Table S2**
Genes (42): AKAP12 AP3M2 C1QL1 CCR1 CDCA8 COX7A2L CPEB1 CSF3R CSTB DOHH DYNC1LI2 DYNLT2B EIF1AD ENC1 ETV1 HABP4 HLA-F KATNAL1 LYAR NAA50 NET1 NOP56 OASL OSMR PITPNM1 PITRM1 PKMYT1 PRNP PRR9 PSMD2 PXMP2 RGS3 RP2 SAE1 SH2B3 SMC5 SOCS3 TRNAU1AP TROAP TUBA4A TUBG1 USP18

Column: cc-12-1510-s01.pdf-12-C11orf82; cc-12-1510-s02.pdf-15-C11orf82
Caption: up- and downregulated genes in Cav-1 overexpressing U-87MG cells. For a complete list see **Table S2**
Genes (45): ACOT9 ADAM9 ATP2A3 BRF2 BTG3 CCDC107 CDT1 CEP152 CIP2A DESI2 DPY19L1 DUSP5 ELL ENO2 EPS8 FANCI FBL GFPT1 GPC6 HDHD5 KIF4A KLF10 KPNA6 MAP4 MCTP2 MICB MRPL22 MRPS28 NDUFA9 OR6N2 OXR1 PAPOLA POLD3 PSMD14 RAPH1 RRM1 RRP1 S100A16 SFMBT1 SNX25 SRSF3 TBC1D13 TMEM97 TPM3 VPS26A

Column: cc-12-1510-s01.pdf-13-PPP6R1; cc-12-1510-s02.pdf-16-PPP6R1
Caption: up- and downregulated genes in Cav-1 overexpressing U-87MG cells. For a complete list see **Table S2**
Genes (46): ARHGAP11A ARRDC4 BMPR1B BNIP3 CASP4 CD74 CENPQ CHAF1A CPNE7 CTTN DPP7 DPYSL2 DYNC1H1 EEF1E1 EIF6 ETNK1 FARSB FMR1 FOXP1 GLRX3 GXYLT1 H2AZ1 HAUS8 IFT22 IRAK2 KIF11 MAD2L1 MCRIP1 METRN NME1 PAFAH1B3 PCNX1 PHLDB3 PIN1 RIPK2 SCAF4 SKA1 SLC18A3 SMC3 TAF13 TMEM51 UHRF1 UTP15 UVRAG WBP2 ZCCHC17

Column: cc-12-1510-s01.pdf-14-PPPDE2; cc-12-1510-s02.pdf-17-PPPDE2
Caption: up- and downregulated genes in Cav-1 overexpressing U-87MG cells. For a complete list see **Table S2**
Genes (41): AKIP1 ALS2 ANXA1 ATAD2 C1R CAMK2N2 CCDC88A CEP120 CLU COL12A1 DDA1 DDX6 DEPDC1 EFNB2 ELP6 EXOSC8 FLNC GCNT2 HMMR LAS1L LMNA LRRC8E MEST MRPL14 NFKBIZ PEA15 PHTF2 PITX1 PRDM8 PSMD8 RALGAPB REEP4 RPL28 SIVA1 SMAGP STMN4 STS TGFBR1 TOP2A TXNRD1 VAV2

Column: cc-12-1510-s01.pdf-15-C22orf13; cc-12-1510-s02.pdf-18-C22orf13
Caption: up- and downregulated genes in Cav-1 overexpressing U-87MG cells. For a complete list see **Table S2**
Genes (42): ANKRD13B AP1S1 ARHGDIA CDCA5 CDKN1B CHEK1 CLK3 DLGAP5 EFCAB7 EIF4E ELOB ELOVL1 EXOSC2 FIGNL1 GNPAT IMP4 ITGA5 LCMT1 LLGL1 LOXL2 LPXN MAP3K5 MPRIP MRPL38 PDE4DIP PMVK PRPF40A PTGES RAD54L RPL7L1 SALL1 SEMA7A STRAP TAF1A TMEFF1 TMEM164 TTK TTLL4 TUBA1B VPS26B YOD1 ZFP36L2

Column: cc-12-1510-s01.pdf-16-FDX1L; cc-12-1510-s02.pdf-19-FDX1L
Caption: up- and downregulated genes in Cav-1 overexpressing U-87MG cells. For a complete list see **Table S2**
Genes (46): AK2 ATP6V0B BCL6 CCDC80 CEBPB COL6A3 CORT DEK DNASE1L2 EEIG1 ERFE GAS6 GBA1 GPN3 HNRNPA2B1 HSD11B2 IDH3B IER2 IRX5 KIF5B MRPL51 MVP NFKBIB NMRK2 OR9G4 PDK1 PREPL PSMB3 PSMD11 RHEBL1 RNFT2 SCN1B SKA2 SLC31A1 SLC36A1 SNRNP25 STC2 STX1A TCEAL7 TGOLN2 TMEM244 TPX2 U2AF1 XPO1 XTBD1 ZNF367

Column: cc-12-1510-s01.pdf-17-WDR87; cc-12-1510-s02.pdf-20-WDR87
Caption: up- and downregulated genes in Cav-1 overexpressing U-87MG cells. For a complete list see **Table S2**
Genes (40): ABHD17C ALKBH3 ASCC3 BCCIP CD63 DCTN2 DYNLT3 EMP3 FAM184B FEZ2 FZR1 GADD45GIP1 GNB5 HDGFL3 IGFBP7 ITGA3 KNG1 LNPK LYPD1 MED25 MMD NDP NDUFAF8 NOM1 NUP205 ORC1 PDE7A PNO1 POLE3 PRKD2 RBPJ RPF2 SCML1 SRM TDP2 TMEM205 TNFAIP3 UCHL3 WDR5 ZCCHC9

Column: cc-12-1510-s01.pdf-18-DDX1; cc-12-1510-s02.pdf-21-DDX1
Caption: up- and downregulated genes in Cav-1 overexpressing U-87MG cells. For a complete list see **Table S2**
Genes (43): ABI2 ACP1 ADPGK AIM2 ATP12A C2CD2 CANT1 CD82 CEP72 CLMP COA1 DHX29 DNPH1 EZH2 GOLT1B LAT LBR MAPRE1 MAST2 MID1 MRPS7 NFE2L3 NSRP1 POMZP3 PRMT1 PSMC2 PTPRE RABGAP1L RELL1 RTTN SELENOW SLC22A23 SPCS2 ST6GALNAC2 SUMO3 TCTN2 TMEM126B TRIML2 TSN TUBGCP2 UACA UBE2S UGT8

Column: cc-12-1510-s01.pdf-19-CCDC34; cc-12-1510-s02.pdf-22-CCDC34
Caption: up- and downregulated genes in Cav-1 overexpressing U-87MG cells. For a complete list see **Table S2**
Genes (46): AARS2 ARSB AVL9 CCT2 CCT8 CDC42BPA CENPN CHAF1B CPSF2 CRYZ DGKG DYNC1LI1 EDF1 EML2 GBF1 GNA12 HELLS HNRNPF HOMER3 HSPE1 IFFO1 IGFBP6 INKA2 MAPKAPK5 MMS22L MND1 MRPL17 MRPL52 MTHFD2L NACC2 NUDT2 OSBPL6 PHLDA1 PLP2 RAB28 RAB32 RBBP6 RHOV SLC38A1 SMG1 STK32C WDR54 WNK1 WSB2 YWHAZ ZNF205

Column: cc-12-1510-s01.pdf-20-ZNF655; cc-12-1510-s02.pdf-23-ZNF655
Caption: up- and downregulated genes in Cav-1 overexpressing U-87MG cells. For a complete list see **Table S2**
Genes (43): ACO2 AGTPBP1 APH1A ARHGEF6 ASPHD2 BACE1 C8orf58 CD2BP2 CD3D CLYBL COX10 CTSC CWC15 EGR2 FLVCR2 GGN GSKIP KCTD10 LRRC8A LYPLAL1 MTMR1 NDFIP1 PAIP1 PCNX2 PDLIM1 PGD PHF20L1 PLPP5 POLI PPP3CA RNF41 RSL1D1 SCAI SCFD2 SLC22A1 TBC1D17 TKT TNKS UBE4A UBFD1 VWA8 ZBTB6 ZNF22

Column: cc-12-1510-s01.pdf-21-SPTBN1; cc-12-1510-s02.pdf-24-SPTBN1
Caption: up- and downregulated genes in Cav-1 overexpressing U-87MG cells. For a complete list see **Table S2**
Genes (43): ABCC3 ALDH3B2 ALDOC ARLN AVEN BMP1 C19orf25 CRELD1 CRPPA DCAF12 EFR3A EIF4E2 ERGIC3 FAP FBH1 GIT2 GMPR2 HMG20A JMJD6 KBTBD7 METAP2 MLLT1 MOCOS MYLK3 N4BP2L2 NAV1 PCBP4 PINK1 PREP PRRC1 PRRC2B PWWP2A SACK1A SMAP1 TET2 THAP11 TMEM41B TSPAN6 UNC5B VPS13D YAE1 ZNF433 ZNF688

Column: cc-12-1510-s01.pdf-22-Unnamed_0; cc-12-1510-s02.pdf-25-Unnamed_0
Caption: up- and downregulated genes in Cav-1 overexpressing U-87MG cells. For a complete list see **Table S2**
Genes (45): ATP5PF B3GALT6 BIRC6 C18orf21 CA2 COX6B1 CYRIB CZIB DENND2B DNAJB6 DOCK1 EBAG9 EIF2AK1 ETFRF1 EXOSC6 FBXO21 FBXW11 GCN1 GMFG GRIP1 H2BC17 KIAA0319L KLHL7 LGALS3 LUZP1 MEF2A NIPSNAP2 NOL6 PCCA PCYT2 PDE4D PLEKHA2 PLEKHA5 PNISR POLR2A POU2F1 PTHLH RAB3GAP2 SAMD14 TFB2M TMEM120B UBE2E3 ZC3H4 ZNF133 ZNRF1

Column: cc-12-1510-s01.pdf-23-CASP3; cc-12-1510-s02.pdf-26-CASP3
Caption: up- and downregulated genes in Cav-1 overexpressing U-87MG cells. For a complete list see **Table S2**
Genes (42): AFTPH AMACR ARHGAP18 ATAD1 C19orf12 CCDC28A CD58 CELSR2 CFAP68 CLEC16A CNFN CSNK1A1 CSRNP2 DRC9 FDX1 FYCO1 G6PD GPT2 GTF3C2 HUWE1 IRF2BPL KCNE4 MAVS MSMO1 NTN4 OGT OPTN POLG2 PSEN1 RHPN2 SCAMP3 SH3D19 SLC1A4 SRGN SS18L1 SSBP3 TBC1D14 TMEM52B TTBK2 TTC39B UBR5 ZNF12

Column: cc-12-1510-s01.pdf-24-SP100; cc-12-1510-s02.pdf-27-SP100
Caption: up- and downregulated genes in Cav-1 overexpressing U-87MG cells. For a complete list see **Table S2**
Genes (42): AIMP1 ANKRD10 ATP10D BICRAL CBFA2T2 CLNS1A CRTAP EIF4EBP2 ESCO1 FOXRED2 GID8 GSE1 KDM7A LHPP LPIN3 MAN2A2 MAU2 MFAP3 MPC1 MSC MSI1 ORAI3 PHF14 PLA2G12A PLEKHA1 PPARA PRSS23 PUM1 RAD1 RNPEP RRM2B SAXO2 SNAP23 TFEB TRMT10B UQCC4 UQCR10 WBP1 XAF1 YIPF2 ZSCAN21 ZSCAN29

Column: cc-12-1510-s01.pdf-26-PAFAH2; cc-12-1510-s02.pdf-29-PAFAH2
Caption: up- and downregulated genes in Cav-1 overexpressing U-87MG cells. For a complete list see **Table S2**
Genes (46): ACAD10 AKAP1 APPBP2 BAZ2A BID BTD CASP9 CCDC137 CCDC88B COX6C FAM149B1 FSAF1 GABARAP HOXA4 IMMT ITGA6 KHDC4 KLF8 KLHDC2 MADCAM1 MKRN1 NECAP2 NPR2 NT5DC1 OAS2 PCOLCE2 PIGG PTEN PTRHD1 RAD51C RCBTB2 RPP25L SGPL1 SLC2A6 TENT2 TPST2 TRPS1 TUG1 TUT1 WDR45 WDR91 ZDHHC15 ZDHHC4 ZFP41 ZNF227 ZNF883

Column: cc-12-1510-s01.pdf-27-EXOSC4; cc-12-1510-s02.pdf-30-EXOSC4
Caption: up- and downregulated genes in Cav-1 overexpressing U-87MG cells. For a complete list see **Table S2**
Genes (44): ACTMAP AHR ANKRA2 BRD2 C21orf91 CASP6 COQ9 DDR2 ENO3 ESRRA FADS1 FBXO46 FUT2 GYPC HAGHL HCN2 HRCT1 HTR3C INSIG1 MAN2A1 MLLT11 PAIP2 PCK2 RING1 RNF14 SEC14L1 SIK3 SLC30A5 SLC38A3 SLC7A5 SNRNP200 SSR2 STK26 SYF2 TGFB1I1 TIGD7 TMEM8B TUBA1A VPS36 ZBTB33 ZHX1 ZNF32 ZNF706 ZXDB

Column: cc-12-1510-s01.pdf-28-FCGR2A; cc-12-1510-s02.pdf-31-FCGR2A
Caption: up- and downregulated genes in Cav-1 overexpressing U-87MG cells. For a complete list see **Table S2**
Genes (43): AASS ABHD8 ARHGAP26 ATP2A2 CAPS2 CDC42EP3 CPSF1 CYB561 CYP2U1 DHCR24 DHRS2 DMAC2 EFS EPC2 EPHX1 FAM117B GOLM1 GPS2 GSTT1 JAK3 JRKL KIAA0513 LILRA6 LONRF1 MCEE MCRIP2 MKNK1 MTRES1 NEK9 OR10AG1 PUS3 RUFY1 SDC2 SLC8A1 SNTB2 SORBS2 TKFC TRIM9 UBTD2 UTP14A VHL ZBED11 ZNF7

Column: cc-12-1510-s01.pdf-29-HAAO; cc-12-1510-s02.pdf-32-HAAO
Caption: up- and downregulated genes in Cav-1 overexpressing U-87MG cells. For a complete list see **Table S2**
Genes (39): ACY1 ANKH ARAP3 ARHGAP23 AUH CCNL2 CDK6 COLEC12 FBXW7 FZD1 GJA1 MKNK2 MRPS21 NAP1L5 PARM1 PDLIM5 PRDX5 PTN RHOBTB3 RINL RPL37 SDF2L1 SELENOO SETX SNU13 SPRR2B SPRY3 SSH1 STING1 STX17 SYTL1 TBX15 TFDP2 TPM4 TRIM45 TTC32 USP2 ZNF331 ZNF395

Column: cc-12-1510-s01.pdf-30-SSX1_SSX6_SSX8; cc-12-1510-s02.pdf-33-SSX1_SSX6_SSX8
Caption: up- and downregulated genes in Cav-1 overexpressing U-87MG cells. For a complete list see **Table S2**
Genes (39): ACAP1 ADAM10 AGGF1 APCDD1L ASXL1 BBLN CDH2 DAPL1 DGLUCY DPM2 ELF2 FAM135A FECH GDPD1 HDAC10 IP6K2 KGD4 LAMTOR3 MTHFR NBL1 NDUFA2 P3H4 PARVA PDCD2 PRMT6 REEP6 SLC25A4 SMARCAD1 STK11 TBC1D24 TBC1D4 TCF3 TDG TENM1 TMEM230 UNG USP11 YIPF3 ZCCHC14

Column: cc-12-1510-s01.pdf-31-KIAA0355; cc-12-1510-s02.pdf-34-KIAA0355
Caption: up- and downregulated genes in Cav-1 overexpressing U-87MG cells. For a complete list see **Table S2**
Genes (46): AKR1B10 ANAPC16 ARMH4 ATP6V0A2 CFAP44 COMMD5 CPQ DCAF16 EIF4B FHL1 FKBP1B FUCA1 HOXC4 HOXD11 INPP1 INPP5J LANCL2 LMO3 LRRC15 MGST2 MLYCD MTR MXI1 MYL9 NCOA7 NTM PROS1 PSME4 PTPN13 RCHY1 RGL1 RHOBTB1 RPL32 RXRB S1PR3 SCD SIKE1 SLC35H1 SNX1 STAT4 SYVN1 THNSL1 TP53INP1 TXNRD3 UTP23 ZFHX3

Column: cc-12-1510-s01.pdf-32-CREB3L1; cc-12-1510-s02.pdf-35-CREB3L1
Caption: up- and downregulated genes in Cav-1 overexpressing U-87MG cells. For a complete list see **Table S2**
Genes (43): ATXN3 AVPR2 CNST COA5 COL5A1 CSTF3 CTSF CYTH3 DIRAS3 FAM43A FAM8A1 GALNT1 GSN KLF9 LYRM7 MBD1 MCTS1 MLLT6 MRGPRF MT1E MTHFS PEX39 PODXL PRUNE1 PSMA5 RALGPS1 RBM47 RGL2 RPS6KA1 RXRA SGSM2 SIPA1 SMARCC1 SPTSSA TIMM8B TMEM258 TNS3 TRIM66 TTC17 TTC28 UBTF ZBTB42 ZKSCAN1

Column: cc-12-1510-s01.pdf-34-FBXO32; cc-12-1510-s02.pdf-37-FBXO32
Caption: up- and downregulated genes in Cav-1 overexpressing U-87MG cells. For a complete list see **Table S2**
Genes (41): AIG1 AK1 ATP13A1 ATP8B2 BEND6 BKGD C1orf198 CALB2 CASD1 CHPF CMBL DECR1 DMBT1 ECH1 ECPAS EPDR1 ERRFI1 IER5L ITGAV KIAA0930 KLHL13 LRP4 MOGS NCOA1 NRBF2 PCIF1 PLPP6 RIPK4 RPIA RPS6KA3 SFT2D3 TCF4 TIMM10B TMEM165 TMEM184A TSHZ1 TWIST1 TYW2 ULBP1 ZFP62 ZNF84

Column: cc-12-1510-s01.pdf-35-C1orf63; cc-12-1510-s02.pdf-38-C1orf63
Caption: up- and downregulated genes in Cav-1 overexpressing U-87MG cells. For a complete list see **Table S2**
Genes (39): ACOT11 BAALC BACC1 C17orf58 C1QTNF6 C22orf39 C3AR1 C6orf89 CA11 CDH5 CORO2A DTX3 FSTL1 GLIPR2 HMGCR HMOX2 INO80C LNX1 MAP1LC3A MAZ MPZ NANOS1 NUB1 OTUD7B PAN2 PARD6A PCYOX1L PEG10 PKIG PRAF2 PTPRU RNASE7 RNLS ROM1 SEMA4C SERP1 VASN ZNF251 ZNF45

Column: cc-12-1510-s01.pdf-36-TEP1; cc-12-1510-s02.pdf-39-TEP1
Caption: up- and downregulated genes in Cav-1 overexpressing U-87MG cells. For a complete list see **Table S2**
Genes (37): ACACB BANK1 C14orf132 C6orf120 CHCHD7 COQ10A DPH1 FBRSL1 FHIP2A GPC1 HSD17B1 IGSF1 KLF3 LRRTM1 MCCC2 MOAP1 MZB1 NCR3LG1 NOL4L NXF1 PDIA5 PELI2 PGAP3 POLR1B RORC RPL22L1 SARM1 SHROOM3 TANC1 TLCD1 TNFAIP2 TOP1MT UBAP2L ZFP90 ZNF219 ZNF3 ZNF34

Column: cc-12-1510-s01.pdf-38-SSC5D; cc-12-1510-s02.pdf-41-SSC5D
Caption: up- and downregulated genes in Cav-1 overexpressing U-87MG cells. For a complete list see **Table S2**
Genes (38): AARD AKT2 ALK BTBD3 C8orf82 CEP68 CLN8 DHCR7 FGF18 FKBP7 GAB2 GBGT1 GDF11 GNAI3 IFITM3 IMPA2 ITGA4 LRRC8B MCAM MEGF9 NFATC4 NNT NOVA1 OXCT1 PRPH RALGDS RMND5A SDCBP2 TCEA2 THBS3 TLX2 TMEM268 TMEM50B TNFRSF25 TUBA4B UQCRQ ZNF580 ZNF780B

Column: cc-12-1510-s01.pdf-39-Unnamed_0; cc-12-1510-s02.pdf-42-Unnamed_0
Caption: up- and downregulated genes in Cav-1 overexpressing U-87MG cells. For a complete list see **Table S2**
Genes (45): ACTRT3 ANK3 BFSP1 CBS CXXC5 DBP EBF1 FBP1 HECA HERPUD1 HNMT HSD11B1L IGFBP3 IL4I1 JMY KAZN KCMF1 KCNT2 KIF5C KIZ KLF5 LTC4S LUM NKIRAS2 NREP NTF3 PALLD PATZ1 PCMTD2 PLA2G7 RAB38 RTN4R SERPINH1 SNCA STK38L SYT13 TH TLE4 TMT1A TNFSF12 VAV3 WWOX YPEL2 ZC3H12D ZNF44

Column: cc-12-1510-s01.pdf-40-ABCC6_ABCC6P2; cc-12-1510-s02.pdf-43-ABCC6_ABCC6P2
Caption: up- and downregulated genes in Cav-1 overexpressing U-87MG cells. For a complete list see **Table S2**
Genes (40): ACSF2 ADAM21 ADGRL1 C2orf68 CALHM3 COL4A2 COQ8A CTHRC1 DCLK2 DDAH1 DNAJB9 DUSP8 EFEMP1 EPB41L1 ERV3-1 FASN FRZB GAL3ST4 HEXIM1 HMGCS1 HSPA5 HSPB7 KLHDC3 MFSD6 MT4 MXRA8 MYB PCOLCE PDLIM3 PITPNM3 PNKD RARB SEPTIN6 SESN1 SLC46A3 TNFSF13 TOGARAM2 WNT10B ZNF608 ZNF74

Column: cc-12-1510-s01.pdf-41-MGC21881; cc-12-1510-s02.pdf-44-MGC21881
Caption: up- and downregulated genes in Cav-1 overexpressing U-87MG cells. For a complete list see **Table S2**
Genes (43): ACTA2 ANGPT1 AQP1 AQP9 ARG2 CEACAM1 CHI3L1 CHRNB1 CITED1 COL1A1 COL5A2 CYP1B1 DLX3 DOCK11 DPP6 F2R FAM13C FBLIM1 FOXN3 GLUL GTF2IRD1 IFITM2 ITGB8 LIMS2 MFAP5 MYLIP NAPRT NATD1 NTS PCDH18 PDGFRB REEP1 SEMA5A SLC26A4 SNX18 SORT1 SYNPO2 TLCD2 TMEM100 TMEM119 TP53INP2 TRO VWA1

Column: cc-12-1510-s01.pdf-43-FOXO1; cc-12-1510-s02.pdf-46-FOXO1
Caption: up- and downregulated genes in Cav-1 overexpressing U-87MG cells. For a complete list see **Table S2**
Genes (32): ALX4 APOE ARHGAP28 CALCA CBLN2 CCDC3 CCN5 CD33 CELF2 CGNL1 COL1A2 COL3A1 COL4A1 CSAG1 CTNNA2 EPHA3 FAT3 GPM6B KIT LRRC17 MAF MGAT4A MTUS1 NUP210 PRL QPRT RCAN2 SOX4 SULF1 SULF2 TNFRSF9 UBE2QL1

Column: cc-12-1510-s02.pdf-5-NPC1
Caption: to identify 2,001 genes (~10%) significantly modulated by Cav-1 overexpression (Tables 1 and 2; **Tables S1, S2 and S3**)
Genes (46): ACOX2 AOX1 ATL3 BACE2 CDK1 CENPI CPEB2 DKK3 EEF1A2 FOSL1 G0S2 GALNT9 GINS4 GPRC5A HAS1 HMGA1 IL1A IL36RN ISL1 JUN KCTD12 LAMA1 LSAMP LTBP1 MAP3K20 MAPKAP1 MAST4 MTSS1 PALM2AKAP2 PLAUR RUNDC3B SLC43A3 SMTN SPA17 SPATS2L SPP1 SPRY2 SVIP TFPI TIAM1 TIMP1 TMEM98 TMTC1 TUBB6 VEPH1 VSNL1

Column: cc-12-1510-s02.pdf-6-Unnamed_0
Caption: to identify 2,001 genes (~10%) significantly modulated by Cav-1 overexpression (Tables 1 and 2; **Tables S1, S2 and S3**)
Genes (45): ADAMTS6 AMPH ANLN CAMK2N1 CD44 CLEC2B CNIH3 CTPS1 DUSP1 DUSP4 ERCC6L FAH FJX1 FXYD5 FZD8 GCLM GNG11 GPR39 HBEGF HJURP IER3 KPNA2 MLPH MPC2 NECTIN3 OSGIN1 PCDHB16 PRKAR2B PRKCE PUDP RNASEH2A SERPIND1 SHISAL1 SLC16A2 SLC6A15 SPTLC3 SQOR SRGAP1 SVIL TEDC1 TSR3 UBASH3B VDR VWA5A ZIC2

Column: cc-12-1510-s02.pdf-8-CHN1
Caption: to identify 2,001 genes (~10%) significantly modulated by Cav-1 overexpression (Tables 1 and 2; **Tables S1, S2 and S3**)
Genes (44): ABCA1 ADORA2B ARHGAP22 BMPER BRMS1 C1orf159 C1orf94 CDCA2 CKAP2L CKS1B CPOX CTNNAL1 DDX10 EMG1 ETHE1 FADD FANCG GFPT2 HEXB HLA-DPA1 HPCAL1 LAT2 MGLL NDC80 NSMCE4A NUMB PCDHGC3 PCGF5 PCLO PHLDA2 PLEKHB2 POC1A PRKCA PSMC3IP PYCR3 RAB27B RIN1 RNF157 RNF182 SERPINB8 SOX9 SPATA13 SPATA33 TMEM9

Column: cc-12-1510-s02.pdf-9-AKR1C3_AKR1C1
Caption: to identify 2,001 genes (~10%) significantly modulated by Cav-1 overexpression (Tables 1 and 2; **Tables S1, S2 and S3**)
Genes (43): ABCG2 AMMECR1 ANKHD1 ASB1 AURKB CD109 CENPU CENPW CFAP300 DLC1 DTYMK DYRK3 E2F2 EPG5 EZR GINS2 HEY1 HIPK2 HNRNPAB IFT27 KLHL5 LRP11 LRRC23 MOXD1 NASP NCEH1 ODC1 OR1I1 PKIB PTPRG PTPRS REX1BD RHNO1 RUSC2 SEPTIN10 SLC20A1 TEX30 TIPIN TMEM14A TMEM38B USP31 ZNF175 ZWINT

Column: cc-12-1510-s02.pdf-10-OPN1SW
Caption: to identify 2,001 genes (~10%) significantly modulated by Cav-1 overexpression (Tables 1 and 2; **Tables S1, S2 and S3**)
Genes (46): ARSJ ASPM AURKA BORA C11orf24 CARHSP1 CASP1 CCNA2 CD164 CEP89 CLN6 DDX39A DHX9 DUSP3 E2F7 FKBP1A FOXL1 FUT8 GABPB1 GLRX2 GRB14 KCTD4 LILRB3 LIMK1 LOC728392 LRRC49 MAP1LC3B2 MCM5 MTCH1 NCAPD2 NEDD4 NPDC1 ORC6 PAK1 PRC1 PSMC3 PSME2 RAB3IP REL SMIM3 SYPL1 TAGLN3 TEAD4 TGM2 TTC4 VEGFA

Column: cc-12-1510-s02.pdf-11-CENPO
Caption: to identify 2,001 genes (~10%) significantly modulated by Cav-1 overexpression (Tables 1 and 2; **Tables S1, S2 and S3**)
Genes (42): ABL2 ACOT7 ADAM23 ALCAM BLVRB BPIFA3 CCT7 CDC25C CETN2 CYB5A DCTN3 DNTTIP1 DPF1 ECI2 ECT2 FBXL7 GCNT3 GLRX GRAMD1C GSK3B HPS1 IFI44 KIF13A LIMCH1 MAP1S MGST1 MKI67 MPZL1 MRPS27 NCAM1 NIPAL3 NPAS2 PLSCR1 PSMB9 RETSAT RGS17 RNF181 SAMD9 SHCBP1 SLC1A1 UBD VSTM4

Column: cc-12-1510-s02.pdf-12-C15orf23
Caption: to identify 2,001 genes (~10%) significantly modulated by Cav-1 overexpression (Tables 1 and 2; **Tables S1, S2 and S3**)
Genes (41): ABCD3 ADK BIRC2 C16orf46 CCL26 CDC20 CEP55 CHCHD3 CSF1 DERA DPYD DTL EHD1 EVI2B FGF2 GOPC GREM1 HAT1 HAUS2 HS3ST3A1 HSCB INPP4B LRR1 LRRC45 LRRC75A LSM6 LTO1 MRPL11 MRPS11 NDC1 NEURL3 RASSF1 RCN3 RPL14 RPL39L SACK1D SOAT1 SPAG5 SQSTM1 UCK2 VCAN

Column: cc-12-1510-s02.pdf-13-PHB2
Caption: to identify 2,001 genes (~10%) significantly modulated by Cav-1 overexpression (Tables 1 and 2; **Tables S1, S2 and S3**)
Genes (44): ADGRF4 AEN AGTRAP ATF1 BIRC5 BRCA1 CD9 CDKN2D CENPE CENPM CKS2 CXCL1 EEF1D EPN2 GPD2 HSP90AA1 HSPA8 LACTB LDHA LHFPL2 LHX6 MCFD2 MSANTD3 MYADM NDUFS8 NKX3-1 NPC2 NPHP1 PBK POP7 PPIF PSMB8 RHEB SEC61G SOD3 TBC1D2 TGFBR2 THOP1 TMEM106C TMEM234 TMEM44 TRIOBP VBP1 VIM

Column: cc-12-1510-s02.pdf-14-SAE1
Caption: to identify 2,001 genes (~10%) significantly modulated by Cav-1 overexpression (Tables 1 and 2; **Tables S1, S2 and S3**)
Genes (41): AKAP12 AP3M2 C1QL1 CCR1 CDCA8 COX7A2L CPEB1 CSF3R CSTB DOHH DYNC1LI2 DYNLT2B EIF1AD ENC1 ETV1 HABP4 HLA-F KATNAL1 LYAR NAA50 NET1 NOP56 OASL OSMR PITPNM1 PITRM1 PKMYT1 PRNP PRR9 PSMD2 PXMP2 RGS3 RP2 SH2B3 SMC5 SOCS3 TRNAU1AP TROAP TUBA4A TUBG1 USP18
